Paper: PMC12014030
Gene lists read by software from the paper's tables and supplementary files (Rummagene). Names were converted to human gene symbols, whatever the organism studied; row order is not kept.

Column: medi-104-e42146-s001.pdf-0-RPL8
Genes (37): CS, G6PD, KEAP1, NOX1, SLC1A5, DUOX1, NCOA4, HRAS, CARS1, IREB2, ATP5MC3, ACSL4, TP53, PIK3CA, NOX5, ACSF2, HMOX1, TFR2, CYBB, TFRC, SCP2, GOT1, PGD, ATG7, ALOX5, VDAC2, NRAS, KRAS, GLS2, FLT3, EMC2, ATG5, SLC38A1, NOX4, DUOX2, TF, LPCAT3

Column: medi-104-e42146-s001.pdf-0-MAPK3
Genes (37): TNFAIP3, ACVR1B, PEBP1, ELAVL1, ANO6, PRKAA1, SOCS1, MTDH, EPAS1, BID, YY1AP1, HIF1A, TLR4, IDH1, ATF3, DPP4, LPIN1, EGLN2, SIRT1, PRKAA2, MAPK1, BAP1, MIOX, MAPK9, CDO1, CDKN2A, ATM, IFNG, ABCC1, CHAC1, ZEB1, HMGB1, MAPK14, TGFBR1, HILPDA, MYB, MAPK8

Column: medi-104-e42146-s001.pdf-0-PEX10
Genes (37): SLC25A28, AMN, LIG3, CHP1, OSBPL9, TIMM9, FAR1, AEBP2, PEX2, BRPF1, GPAT4, SMAD7, TTPA, GRIA3, MFN2, MMD, MAP3K11, PHF21A, AGPAT3, CYP4F8, ACADSB, PEX3, SLC39A14, DCAF7, LYRM1, PEX6, AGPS, SLC11A2, MLLT1, MTCH1, PEX12, CDCA3, BRD7, TGFB1, GSK3B, TSC1, INTS2

Column: medi-104-e42146-s001.pdf-0-CLTRN
Genes (37): FOXO4, YAP1, KDM5C, SLC39A7, MIB1, GSTZ1, TRIM21, GJA1, KLF2, PTPN6, NDRG1, KMT2D, PGRMC1, DPEP1, KDM5A, KDM6B, CFL1, IDO1, METTL14, CIRBP, CYGB, YTHDC2, TRIM26, FADS2, EGR1, DDR2, ADAM23, PIEZO1, USP11, ACSL1, TRIM46, CCDC6, LIFR, COX4I2, CPEB1, SLC7A11, TIMP1

Column: medi-104-e42146-s001.pdf-0-STAT3
Genes (37): ACSL3, ZFP36, SESN2, PML, RRM2, CDKN1A, LAMP2, CD44, BMAL1, SLC16A1, TP63, OTUB1, CBS, DAZAP1, CISD2, BRD4, CHMP6, NF2, CA9, GCH1, NR4A1, FTL, NFS1, PRDX6, PROM2, AIFM2, TMBIM4, ENPP2, CHMP5, MTOR, PLIN2, HCAR1, PIR, CAV1, JUN, ISCU, FH

Column: medi-104-e42146-s001.pdf-0-GLRX5
Genes (37): AR, NUPR1, GDF15, MTF1, NR5A2, PARP12, PRDX1, TFAP2A, PARP8, USP35, KDM3B, PPARA, AHCY, PARP4, COPZ1, RELA, NEDD4, PARP3, TFAM, ABHD12, PARP11, CP, ARF6, PARP6, IDH2, PARP1, PARP15, PARP9, PARP14, NCOA3, PPP1R13L, PARP10, VDR, SIAH2, PARP2, NOS2, PANX2

Column: medi-104-e42146-s001.pdf-0-MPC1
Genes (33): CAMKK2, DHODH, EZH2, RICTOR, SRSF9, CDC25A, PROK2, SIRT2, MS4A15, PTGS2, KLHDC3, GSTM1, MEF2C, PRR5, PTPN18, SOX2, MARCHF5, PEDS1, LCN2, CHMP1A, ENO3, FURIN, ABCC5, RARRES2, CISD3, TERT, ADAMTS13, PPARD, TRIB2, GALNT14, PDK4, MAPKAP1, ADIPOQ

Column: medi-104-e42146-s001.pdf-1-ALOX12
Genes (21): ATG16L1, ATG4D, BECN1, ALOX12B, ATG3, ALOXE3, ALOX15, PHKG2, EGFR, ULK2, ALOX15B, SAT1, WIPI2, GABARAPL2, MAP1LC3A, ULK1, ACO1, ATG13, SNX4, GABARAPL1, WIPI1

Column: medi-104-e42146-s001.pdf-1-FBXW7
Genes (21): AQP5, NR1D2, FADS1, CTSB, AQP3, ATF4, AQP8, BACH1, NR1D1, LONP1, ELOVL5, DNAJB6, PANX1, CYB5R1, USP7, PTEN, IL1B, IL6, POR, TBK1, CD82

Column: medi-104-e42146-s001.pdf-1-SNCA
Genes (21): PAQR3, MDM4, PRKCA, MICU1, LGMN, CGAS, SIRT3, WWTR1, QSOX1, HDDC3, MDM2, MAP3K14, SNX5, MIB2, MYCN, DLD, SMG9, TOR2A, SMPD1, STING1, PPARG

Column: medi-104-e42146-s001.pdf-1-GPX4
Genes (21): SRC, SLC3A2, AKR1C2, RB1, MT1G, AKR1C3, SLC40A1, HSPB1, SQSTM1, FTH1, FANCD2, NQO1, MUC1, GCLC, CISD1, HELLS, SCD, HSF1, AKR1C1, NFE2L2, HSPA5

Column: medi-104-e42146-s001.pdf-1-RPTOR
Genes (21): SREBF2, ALDH3A2, P4HB, FNDC5, PLA2G6, BCAT2, BRD3, SREBF1, CDH1, NT5DC2, BRD2, PARK7, BRDT, DECR1, ATF2, FXN, SUV39H1, ACOT1, FZD7, NEDD4L, STK11

Column: medi-104-e42146-s001.pdf-1-PARP16
Genes (21): SIRT6, MGST1, FABP4, AKT1S1, MLST8, TXN, RBMS1, KDM4A, TYRO3, KIF20A, VCP, ECH1, ETV4, PDSS2, CREB3, BEX1, CREB5, CREB1, SENP1, TMSB4X, ASAH2
